Paper: PMC12505278
Gene lists read by software from the paper's tables and supplementary files (Rummagene). Names were converted to human gene symbols, whatever the organism studied; row order is not kept.

Column: biolopen-14-061987.nxml-Table_1-Gene
Genes (16): AFDN PARD3 PKP3 UTRN CORO1C WASHC3 OCLN MID1IP1 MAGI3 ROCK2 YES1 SCRIB ROCK1 MARVELD2 DVL1 EPB41L5

Column: biolopen-14-061987-TableS1.xlsx-Table_for_publication-Genenames_primary
Genes (222): EVPL PSMD12 TBC1D10A TMEM214 PSMD7 EPB41L5 AFDN YTHDF2 GAPDH GLO1 H1-2 POLDIP2 IFT81 KRT10 ESYT1 TMCC3 HEATR5A ROCK2 MID1IP1 MYBBP1A TP53BP2 PDIA3 BIN3 MAP4K4 RPL28 ILF3 STAM CLCC1 NQO1 GRPEL1 FAM135A KTN1 LSM14A LDHB CRYAB ITPRID2 RCVRN RPL13A STAM2 COL28A1 ACACB BCAS3 PSMD1 AFTPH WDR1 PSMB3 RPL8 ANXA5 DDX39A PKP4 IFT56 RAN PSMC1 ZFYVE16 TANC1 HNRNPK PEX14 PKP3 HAGH EHBP1L1 SEC16A NUFIP2 PNP AGR2 FRS2 DDX6 AGRN SLC25A6 SLC25A3 PYCR1 CORO1B PDIA6 PBDC1 RARS1 WWP2 SYNJ2 SURF4 UTRN SEC24B PSMA5 HADH MAGI3 IFT74 RPS19 NIPSNAP2 HNRNPH1 DARS1 BAG2 LYAR KCTD5 PSMD11 SCRIB GRAMD1A SORBS2 RPL18 SEC24A RPL35A TNPO3 YTHDF3 HNRNPA3 MYO5A WASHC2C SEC13 IGF2BP3 PSMD8 CLTA RPL6 CFAP36 NUP133 BLTP3B DDX17 SLC4A7 TANC2 RPS24 IFT52 RICTOR RPL30 IPO7 MACO1 IGF2BP1 ALDOA RPL35 DYNLL2 HIP1R EMD USP8 ITSN2 AIMP1 ROCK1 OAT DVL1 EPS15 KRT1 RBBP7 VPS28 ATP5IF1 STRAP MX1 DBT DDX1 PSMD13 HNRNPA1 YBX3 OCLN TAF1 VDAC1 DDX5 CAPN2 PCBP2 CYLD PPP1CC PJA2 PSMD6 SEC31A CAPNS1 DAB2 ANKLE2 BCKDHB NUP107 RPS2 HNRNPU GRAMD2B RPL19 RPL10A HNRNPL VAPB PGAM5 PSMC5 MVP RAB3GAP2 RPL29 AUP1 HADHB TJP3 PARD3 KARS1 DBI SPTBN1 SLC4A2 SRP72 MISP RAB11A PSMB4 PTGR1 PPM1G SYNRG RTRAF AGFG1 PEAK1 MYO5B DDX39B OGDH PCMT1 WASHC3 RBM33 IFI44 YES1 UBR4 GRAMD1C NEDD4L HOOK1 HNRNPA2B1 WWP1 BAIAP2 CORO6 CSDE1 CORO1C CMPK1 N4BP1 PIK3C2B ITSN1 TPM1 AK1 KRT2 CCSER1 QKI GRN NDUFS2 ATP2C1 RPL32 SEC23B AIF1L
